Paper: PMC6212426
Gene lists read by software from the paper's tables and supplementary files (Rummagene). Names were converted to human gene symbols, whatever the organism studied; row order is not kept.

Column: 41598_2018_34352_MOESM1_ESM.docx-3-Gene_Symbol
Caption: our study. Basic information on the 22 selected SNPs is summarized in Supplemental Table **S1**  Supplemental Materials
Genes (5): VEGFA POLH DRC5 MRPS18A GNMT
